Gene lists read by software from the paper's tables and supplementary files (Rummagene). Names were converted to human gene symbols, whatever the organism studied; row order is not kept.

Genes (303): GPR37L1, TUBB, BST2, ATP5MC3, SOX6, HLA-B, MLLT11, SUMO1, YBX1, SMOC1, LARP7, ADCYAP1R1, CHCHD2, PTTG1, COX7C, CYP51A1, ATP5MJ, TCEAL2, S100B, ATP5PD, C11orf96, RPL21, PPP1R14B, TMEM100, MAPT, DST, SGK1, HNRNPD, RPL34, MT2A, VIM, EXOSC8, ATP5PO, COL9A3, GJA1, RNASEK, SNRPG, GET1, ACAT2, RAN, SMIM26, RORB, LFNG, LDHB, NREP, MORF4L1, COMMD6, MAPK10, HBA2, HBG2, OGFRL1, CMTM5, UBE2S, HAUS1, ATP5MG, ELOC, RPS6, KNG1, RPS14, LMO4, ATP1A2, MBP, NUSAP1, SEZ6L, CHI3L1, RPS3, GRIA2, CWC15, AZGP1, ATP5IF1, RBX1, TMSB10, CCNB2, FXYD6, S100A6, MLC1, HNRNPA1, STMN2, NDUFAF8, POLR2F, CKS2, S100A13, CETN2, ALDH6A1, CHGB, PHYHIPL, HLA-C, ZBTB16, POU3F3, UGT8, MT-CO3, DYNC1I2, CLU, TNK2, CPE, MATR3, GLUL, HMGN3, TMT1A, ATP1B2, BEX3, BRI3, RPL17, TNR, RPS24, ATP5PF, EMP3, NEUROD6, CCNB1, RPL36A, BTG1, CDK1, CCT6A, COX7A2, ATCAY, AMER2, GRIA4, RHAG, SCD, GALNT13, REX1BD, PON2, ELOB, MZT1, RARRES2, RCAN1, SEPTIN8, SON, CKS1B, KPNA2, RGCC, SEPTIN2, VCAN, HNRNPC, APOE, SEM1, ATP5F1C, KCTD12, AQP4, MARCKS, LANCL2, GADD45A, TXN, METRN, RPL35A, ATP5F1D, PLP1, MT1E, ATP6V0C, CD24, RPS29, RPS17, OLIG1, ID4, CYP2E1, RPS25, MT1X, HBA1, S100A16, ZBTB20, UCHL1, TNFRSF12A, S100A11, ATP5F1B, RACK1, UBB, MAD2L1, TMEM258, SLC1A3, SRP9, UBE2C, ARPP21, IMMP1L, HSBP1, DDIT4, DPY30, EEF1G, SOX8, NRXN1, JPT1, COPS9, HMGB2, RPS3A, EGFR, PLTP, TIMP1, OLIG2, RPL31, SLC6A11, MDH1, IFI6, SPARC, SNRPD1, ZCCHC24, CST3, DYNLT1, NDRG4, IDI1, SCD5, TTC3, CALM2, TMSB4X, HMGB3, HMGB1, IGFBP2, TIMP3, TMEM158, UBE2T, RPS2, SEC61G, B2M, TMPO, SRSF3, DLL3, CBR1, SOD2, GABARAP, SNRPF, NNAT, NAMPT, FABP7, MMADHC, ATP5F1A, S100A10, SELENOP, ATP5MF, MDM2, ATP5PB, HIKESHI, SLAIN1, SUMF2, SDC3, CEBPD, RPL27, NES, NDUFB4, RTRAF, VEGFA, RPS13, ALCAM, COX7A1, ATP5MC2, HLA-A, RNF5, RAP2A, LGALS1, ATP5ME, RPS20, TSC22D1, FGFR3, SELENOW, CARHSP1, GPM6A, ALDOA, ATP5F1E, SHD, PCLAF, HSPA1B, IFITM3, PSMD10, RPL7, CA2, HNRNPH3, RTN1, IGFBP5, VOPP1, GAP43, GDI2, CLDN10, SNRPB2, FERMT1, PIK3R1, ATP5MK, CD63, SELENOK, PLCB1, EIF1B, CCSER2, TTR, FDFT1, SNRPE, GRID2, HES6, HNRNPK, ARL3, SRSF7, H2AZ1, LSM5, ADGRG1, CADM2, STMN1, SCG3, FOSB, LGALS3, GATM, SOX4, RPS27, TXNIP, CLDND1, TMSB15A, SLIRP, EGR1, UBE2V2
Column: mmc2.xlsx-DEGs-Gene

Paper: PMC13656312
